Paper: PMC9316565
Source: Rummagene, which extracts columns of genes from supplementary tables. Genes are given as human symbols even where the study used another organism, and not in the table's order.

Column: genes-13-01210.nxml--Gene_Symbol
Caption: drugs had their target genes significantly enriched in COVID19-DrugNET by the COVID-19-related parental network (**Table 3**)  Plausible COVID-19 drugs with target genes significantly enriched in COVID19-DrugNETTNFTMPRSS2IL1BAPPADRB2, TNFADRB2PTK2BESR1, ARIL6R
Genes (10): APP, EGFR, EGLN3, ESR1, ESR2, HSP90AA1, MYC, NTRK1, TP53, XPO1

Column: genes-13-01210.nxml--Reserved_Target_Genes
Genes (7): ADRB2, APP, IL1B, IL6R, PTK2B, TMPRSS2, TNF
